Paper: PMC6637640
Gene lists read by software from the paper's tables and supplementary files (Rummagene). Names were converted to human gene symbols, whatever the organism studied; row order is not kept.

Column: 12859_2019_2990_MOESM2_ESM.xlsx-Munka1-Protein_code_gene_name_according_to_UniProt; 12859_2019_2990_MOESM3_ESM.xlsx-Munka1-Protein_gene_name; 12859_2019_2990_MOESM3_ESM.xlsx-Munka1-Protein_gene_name_1
Caption: the results of the four analyses corresponding to each condition was calculated (Additional file **2**)  List of quantified proteins. The gene name according to UniProt in case of quantified proteins is given, and for each protein, the mean amount of four replicates is presented for each time point except NW, where the mean amount of 8 replicates is given. (XLSX 23 kb)
Genes (305): SFPQ, CCT8, MYH10, AK2, TPD52, PPIA, CALD1, GLO1, ATP5F1B, GLUL, NUCKS1, BCLAF1, TMPO, ZNF428, RPL29, JPT1, NDUFS6, LDHB, PPA1, HDGF, RNASET2, FDX1, TUBB2A, HNRNPDL, HYPK, PRSS1, HSPA8, CSDE1, NUCLEOLIN, TUBA1C, ARHGDIA, ARL3, SNRPE, CLEC4E, UCHL1, RPL7A, EEF1D, TPM1, SRSF3, TJP1, PDIA3, TKT, NAP1L1, PFN1, EIF5A2, NONO, PFDN1, HNRNPA0, GAPDH, BOLA2B, HNRNPR, NUDC, H1-4, NACA, DPY30, CTTN, RPS17, NPM1, TPD52L2, PCNP, VIM, HINT2, PCMT1, H2BC3, HSP90AA1, ARPP19, SDHA, ZRANB2, KHSRP, ITGB7, VLDLR, MEA1, VDAC1, GRPEL1, DUT, STIP1, HMGB1, HNRNPA2B1, CIRBP, PRDX1, GOT1, CCT5, AKT1S1, MDH1, DCTPP1, ATP5PD, COA4, RPL12, TALDO1, MAT2B, ENSA, GATD3, HSP90AB1, COPS9, RPS19, RPLP1, YWHAB, TPI1, PARK7, FAU, PGK1, HNRNPAB, SF3B2, RUVBL1, PGAM1, TUBB4B, LRP1B, PAICS, AHSG, CNPY2, RPS5, ACTB, HNRNPA1, CKMT1B, KHDRBS1, H1-2, BANF1, LSM3, LLPH, C1QBP, MANF, HSPA5, PPIF, RPS7, SNRPD1, POLE3, TUBB3, HSPA9, PEBP1, GINS4, HMGA1, VBP1, SRSF6, LSM4, NME2, BID, LAP3, PA2G4, RPS10, CLTA, PFDN2, GDI2, PSMA6, H2AZ2, CKB, RANBP1, COX6B1, TCOF1, TPM3, EIF4B, TNC, TIMM9, TXN, PRP4K, SERBP1, CSTF2, AHNAK, C12orf43, COX5B, ST13, MYH9, SNAP29, PDAP1, NAP1L4, EEF1A1, YBX1, CFL1, CBX3, APRT, AHCY, RPS21, SRSF1, FUBP1, PDCD5, C11orf58, PNPO, RPL23A, PRDX2, TBCA, LAMC1, CCDC124, TMA7, PRRC2A, HNRNPU, HNRNPH1, EZR, DBNL, CD2BP2, H1-3, MEGF6, PDLIM1, HSPA1A, ILF3, TRIM28, LYZ, PKM, LMNA, HNRNPK, MAX, PPP1R8, HNRNPH3, ENO1, CCT2, TIMCC, SRSF5, RBM3, DDX17, IGF2BP1, ALDOA, RPLP2, NOLC1, CAPRIN1, LMNB1, CD2AP, GSS, SRSF10, RNPS1, RPL5, PIN1, EEF2, EIF1AX, COX5A, THRAP3, TIMM8A, H4C8, RBMX, EDF1, SOD1, STMN1, RPL6, CDKN2A, EIF4G1, PFDN6, HSPD1, ACAT2, SRP9, RCC2, SNRPD2, ALYREF, YBX3, H3-4, SUB1, TAGLN2, SARNP, FKBP10, BSG, MRFAP1, EIF3I, APEX1, RPL26, PRDX6, MDC1, CACYBP, PRDX3, H2AC7, CCDC86, HNRNPC, SRRM2, DCTN2, SRP14, FUS, RPSA, KIAA1143, TAF15, HNRNPA3, SSBP1, FKBP3, VCP, SF1, MDH2, SNW1, H2AC4, CALM2, EEF1B2, PCNA, SYNCRIP, PHB1, SF3A1, HNRNPM, SRSF4, CNN3, RAP1B, SAFB, RPS12, PPM1G, PRKCSH, HSPE1, MAT2A, APOA2, TIMM13, MIX23, CNBP, DRAP1, MRPL12, MYL6, PPIB, UQCRH, YWHAZ, YWHAQ, HINT1, RPS28, HNRNPL, PIN4, LRRC59, RPL24
